Gene lists read by software from the paper's tables and supplementary files (Rummagene). Names were converted to human gene symbols, whatever the organism studied; row order is not kept.

Genes (79): ACP1, ACP3, CDC14A, CDC25A, CDC25B, CDC25C, CDKN3, DNAJC6, DUSP1, DUSP10, DUSP12, DUSP14, DUSP15, DUSP16, DUSP19, DUSP2, DUSP21, DUSP22, DUSP23, DUSP26, DUSP28, DUSP29, DUSP3, DUSP4, DUSP5, DUSP6, DUSP7, DUSP9, EPM2A, EYA1, EYA2, EYA3, EYA4, MDP1, MTM1, MTMR14, MTMR2, MTMR4, MTMR6, MTMR7, MTMR8, PHPT1, PTEN, PTP4A1, PTP4A2, PTP4A3, PTPDC1, PTPMT1, PTPN1, PTPN11, PTPN12, PTPN14, PTPN18, PTPN2, PTPN20, PTPN21, PTPN23, PTPN3, PTPN4, PTPN5, PTPN6, PTPN7, PTPN9, PTPRA, PTPRH, PTPRM, PTPRN2, PTPRO, PTPRR, PTPRS, PTPRU, RNGTT, SSH1, STYX, STYXL1, TNS2, TNS3, TPTE, TPTE2
Column: pr7b00065_si_004.xlsx-Table_S3-bait; pr7b00065_si_004.xlsx-Table_S3-baitGene
Caption: pr7b00065_si_004.xlsx

Genes (906): A2M, AAAS, AAR2, AARS1, AASDHPPT, ABCD3, ABCE1, ABCF2, ABHD12, ABRAXAS2, ABTB2, ACAD11, ACAD9, ACBD3, ACLY, ACOT7, ACP1, ACSL1, ACSL3, ACTN4, ADGRL2, ADRM1, ADSL, AFDN, AFG3L2, AGL, AHCYL1, AIP, AKAP10, AKAP8, ALDH3A2, ALDH9A1, ALG1, ALYREF, AMBRA1, AMFR, ANKHD1, ANKMY2, ANKRD13A, ANKRD17, ANKRD28, ANKRD50, ANKRD52, ANP32B, ANXA3, AP1B1, AP2A1, AP2B1, AP2M1, AP3B1, APLP2, APOA1, APOD, APRT, ARAF, ARAP3, ARHGAP1, ARHGAP10, ARHGAP26, ARL10, ARMC8, ARMCX3, ASCC3, ASNS, ASNSD1, ASPH, ASPRV1, ATAD3A, ATE1, ATL3, ATP2A1, ATP2B1, ATP2C1, ATP5F1B, ATP5PB, ATP5PD, ATP5PO, ATP6AP2, ATP6V1H, ATXN10, AUP1, AURKA, AZU1, BABAM1, BAG3, BAG6, BCR, BMS1, BOLA2, BOP1, BRCC3, BSPRY, BTRC, BZW1, BZW2, C2CD5, C3, C5orf15, C5orf22, CACYBP, CALR, CAND1, CAND2, CANX, CAPN2, CARM1, CASK, CC2D1A, CCAR2, CCNB1, CCT4, CCT5, CCT6B, CCT7, CCT8, CD109, CDC37, CDC45, CDC5L, CDC73, CDIPT, CDK1, CDK2, CDKAL1, CDKN2C, CEP55, CEP85, CHCHD3, CHD1, CHEK1, CHLSN, CIAO1, CIBAR1, CIP2A, CKAP4, CKAP5, CKB, CLASP1, CLGN, CLNS1A, CLPB, CNNM2, CNNM3, CNNM4, CNP, COPB2, COPG1, CORO7, COXFA4, CPD, CPNE3, CPOX, CPT1A, CPVL, CRKL, CSE1L, CSK, CSNK1A1, CSNK1A1L, CSNK1D, CSNK1E, CSNK2A1, CSNK2A2, CSTF1, CTNNA1, CTNNAL1, CTR9, CTTN, CUL2, CYFIP1, DAP3, DCAF1, DCAF16, DCAF7, DCAF8, DCTPP1, DDB1, DDOST, DDX19A, DDX27, DDX54, DGKZ, DHPS, DHX29, DHX40, DIAPH3, DICER1, DIMT1, DIP2B, DIS3, DLD, DLG1, DLG3, DLG4, DMD, DNAAF5, DNAJB1, DNAJB11, DNAJC10, DNAJC11, DNAJC16, DNAJC3, DNAJC6, DNM1L, DPYSL2, DPYSL5, DSG2, DTL, DTNA, DTNB, DUSP14, DUSP28, DUSP3, DUSP6, DYNC2I2, EBNA1BP2, ECD, ECI1, ECM1, ECPAS, EDEM1, EEF1B2, EFHD2, EIF2A, EIF2B3, EIF2B4, EIF2S2, EIF2S3B, EIF3A, EIF3C, EIF5A, ELP1, ELP3, EMC1, EMD, EPB41L5, EPHA2, ERAL1, ERLEC1, ERLIN1, ERLIN2, ERO1A, ERP44, ESPL1, ESYT1, ESYT2, ETFA, EVPL, EXOC8, EXOSC10, EXT2, EYA1, EYA2, EYA4, FAAP100, FAF2, FAM120A, FANCD2, FANCI, FAR1, FARSB, FASN, FBN2, FBXL12, FBXO21, FBXO22, FBXO3, FBXW11, FHL2, FHL3, FKBP10, FKBP15, FKBP5, FLAD1, FLNA, FLNB, FLNC, FN3K, FN3KRP, FNDC5, FNTA, FNTB, FOXK1, FOXK2, FUBP3, FUOM, FUT8, FXR1, FXR2, G6PD, GAK, GALK1, GANAB, GAPVD1, GBA1, GBF1, GCN1, GEMIN4, GET4, GFM1, GFPT1, GGT7, GHITM, GID8, GLUD1, GLUL, GMPS, GNAI1, GNAI2, GNAI3, GNAS, GOLIM4, GOPC, GPHN, GPS1, GPSM1, GPX1, GPX4, GPX8, GRAMD1A, GRB2, GSN, GSR, GTF2I, GTF3C1, H1-5, HACD3, HAX1, HEATR1, HECTD1, HELZ, HNRNPA1L2, HNRNPA2B1, HNRNPA3, HNRNPK, HNRNPL, HNRNPLL, HNRNPUL2, HOOK2, HSPA4, HSPA4L, HSPA5, HSPBP1, HSPD1, HTT, HUWE1, HYOU1, IDE, IDI1, IFT172, IFT56, IGF2BP1, IGF2BP2, IMMT, IPO4, IPO5, IPO7, IPO8, IRAK1, IRS2, ITGB1, ITPR3, JMJD4, KANK2, KCTD12, KCTD3, KDM1A, KHSRP, KIDINS220, KIF11, KIF1A, KIF2C, KIF5A, KIF7, KPNA1, KPNA5, KPNA6, KPNB1, KRI1, LAMB1, LAMB2, LAMC1, LANCL2, LCP1, LEMD3, LEO1, LGALS3, LIN7A, LIN7C, LMAN1, LNPEP, LPP, LRIG2, LRP1, LRPPRC, LRRC1, LSR, LTN1, LUZP1, LZTR1, LZTS2, MACO1, MAEA, MAN1B1, MAP7D1, MAPK1, MAPK11, MAPK14, MAPK3, MAPK8, MAPK9, MARK2, MAT2A, MATR3, MCC, MCM2, MCM4, MCM5, MCM6, MCMBP, MLEC, MMP14, MOB1A, MON2, MPDZ, MPO, MPP7, MRE11, MRPL39, MRPS18B, MRPS22, MRPS27, MRPS35, MRPS7, MSH2, MSH6, MT-CO2, MTA2, MTCH2, MTDH, MTHFD1L, MTMR1, MTMR10, MTMR12, MTMR14, MTMR3, MTMR4, MTMR6, MTOR, MYORG, NAA15, NAGK, NAP1L4, NAP1L5, NCAPD3, NCAPG2, NCAPH2, NCK1, NCKAP5L, NCLN, NCSTN, NDUFA11, NEDD1, NGLY1, NHLRC2, NID1, NOMO1, NOP2, NPEPPS, NPLOC4, NRBP1, NRDC, NSF, NT5DC2, NUCLEOLIN, NUDC, NUP133, NUP153, NUP155, NUP160, NUP188, NUP205, NUP210, NUP214, NUP50, NUP85, NUP88, NUP93, NUP98, OAT, OBSL1, OGT, OPA1, OS9, OSBPL3, OSBPL8, OSGEP, OTOL1, OTUB1, OXSR1, P4HB, PAAF1, PADI2, PAF1, PAICS, PASK, PCM1, PDCD6IP, PDHB, PDIA3, PDIA4, PDIA6, PDXDC1, PEX19, PFAS, PFDN4, PFDN5, PFKM, PFKP, PFN1, PGAM5, PGD, PGLS, PGM3, PGRMC1, PICALM, PIP5K1A, PITRM1, PKP3, PLCG1, PLD2, PLK1, PLOD1, PLOD3, PLS1, PLS3, PMPCA, PMPCB, PNMA2, POF1B, POLD1, POLDIP3, POLE, POLE2, POLRMT, PON2, POP1, PPEF1, PPFIA1, PPIL4, PPL, PPM1G, PPP2CA, PPP2R1A, PPP2R1B, PPP2R2A, PPP2R2D, PPP2R3B, PPP4R2, PPP4R3A, PPP5C, PPP6R1, PPP6R2, PPP6R3, PPTC7, PRDX4, PREP, PREPL, PRH1, PRKAA1, PRKAA2, PRKAB1, PRKCSH, PRKD2, PRKDC, PRMT1, PRMT9, PRORP, PRPF8, PRPS1, PRRC2A, PRRC2B, PRUNE1, PSMA1, PSMA2, PSMA3, PSMA4, PSMA5, PSMA6, PSMB1, PSMB2, PSMB3, PSMB4, PSMB5, PSMB7, PSMC1, PSMC2, PSMC3, PSMC4, PSMC5, PSMC6, PSMD1, PSMD10, PSMD11, PSMD12, PSMD13, PSMD14, PSMD2, PSMD3, PSMD4, PSMD6, PSMD7, PSMD8, PSME3, PSTPIP2, PTCD3, PTEN, PTGES3, PTK7, PTOV1, PTP4A1, PTPMT1, PTPN1, PTPN6, PTPRD, PTPRF, PTPRH, PTPRK, PTRH1, PTRH2, PUS1, PUS7, PUSL1, PWP1, PXN, PYCR1, PYCR2, PYCR3, PYGL, QKI, QPCTL, QSOX2, QTRT2, RAB14, RAB34, RAB5A, RAB5C, RAB7A, RAD23B, RAD50, RAF1, RAN, RANBP10, RANBP2, RANBP6, RANBP9, RBBP7, RBM26, RBM28, RBMX, RCC2, RCN1, RCN2, RCOR1, RFC3, RIMOC1, RMDN3, RMND1, ROCK2, RPAP1, RPL10, RPL10A, RPL13, RPL17, RPL19, RPL21, RPL23A, RPL28, RPL3, RPL32, RPL35A, RPL4, RPL5, RPL7A, RPN2, RPS15, RPS17, RPS6KA1, RPS6KA3, RRAS2, RRP1B, RTCB, RTN4, S100A10, SAE1, SAMHD1, SART3, SBF1, SBSN, SCAMP3, SCO1, SCO2, SDF2, SDF2L1, SDHA, SDHB, SEC11A, SEC16A, SEC22B, SEC61A1, SEC63, SEH1L, SEL1L, SEMG1, SEPSECS, SERPINA1, SF3A3, SF3B2, SFN, SFXN3, SFXN4, SH3GL1, SHC1, SHCBP1, SHKBP1, SHMT2, SIL1, SIPA1L2, SIRT1, SIX1, SIX4, SKIC2, SKIC3, SKIC8, SLC1A5, SLC27A3, SLC27A4, SLC3A2, SMAD2, SMC1A, SMC2, SMC3, SMC4, SMCHD1, SMS, SMU1, SNRNP200, SNRPA1, SNTA1, SNTB1, SNTB2, SNW1, SNX2, SNX27, SNX6, SNX8, SORL1, SPAG9, SPCS2, SPNS1, SPRR3, SPTLC2, SRPK1, SRPRA, SRPRB, SRRM1, SRRM2, SRSF1, SRSF3, SRSF4, SRSF5, STIP1, STT3A, STT3B, STUB1, STXBP4, STYX, SUFU, SUPT5H, SYNCRIP, TAB1, TAF9, TAGLN2, TBC1D15, TBCCD1, TBL2, TCOF1, TDP2, TECR, TELO2, TF, TFRC, THEM6, THOP1, TIMM17B, TIPRL, TJP1, TJP2, TK1, TKT, TM9SF3, TMED1, TMED10, TMEM131L, TMEM165, TMEM186, TMEM192, TMEM43, TMTC3, TMX1, TMX3, TNKS, TNPO1, TNPO3, TNS2, TOMM34, TOMM70, TOR1AIP2, TPTE2, TRAF3, TRIM14, TRIM25, TRIM26, TRIM28, TRIM32, TRIM65, TRIP6, TRMT10C, TRPC4AP, TSEN34, TTC13, TTC17, TTC27, TTN, TXNDC16, TXNDC5, TXNDC9, TXNL1, TYK2, TYMS, UBA2, UBAC2, UBE2O, UBE3C, UBR4, UBR5, UBXN7, UFD1, UGDH, UGGT1, UMPS, UNC45A, UPP1, UQCRC2, URI1, USP11, USP34, USP47, USP5, UTP6, UTRN, VANGL1, VANGL2, VAPA, VAPB, VARS1, VBP1, VCL, VCP, VCPIP1, VPS26A, VPS26B, VPS29, VPS35, WARS1, WDR1, WDR26, WDR6, WDR70, WDR77, WDR97, WRNIP1, WWC1, WWC2, XPO1, XPO4, XPO5, XPOT, XPR1, XRN1, YAP1, YME1L1, YTHDC2, YWHAB, YWHAE, YWHAG, YWHAH, YWHAQ, YWHAZ, ZC3HAV1, ZFYVE16, ZNF326, ZNF548, ZNF598, ZNG1A, ZRANB2
Column: pr7b00065_si_004.xlsx-Table_S3-prey; pr7b00065_si_004.xlsx-Table_S3-preyGene
Caption: pr7b00065_si_004.xlsx

Genes (75): ACP1, ACP3, CDC14A, CDC25A, CDC25B, CDC25C, CDKN3, DNAJC6, DUSP10, DUSP12, DUSP14, DUSP15, DUSP19, DUSP2, DUSP21, DUSP22, DUSP23, DUSP26, DUSP28, DUSP29, DUSP3, DUSP4, DUSP5, DUSP6, DUSP7, DUSP9, EPM2A, EYA1, EYA2, EYA3, EYA4, MDP1, MTM1, MTMR14, MTMR2, MTMR4, MTMR6, MTMR7, MTMR8, PHPT1, PTEN, PTP4A1, PTP4A2, PTP4A3, PTPDC1, PTPMT1, PTPN1, PTPN11, PTPN12, PTPN14, PTPN18, PTPN2, PTPN21, PTPN23, PTPN3, PTPN5, PTPN6, PTPN7, PTPN9, PTPRA, PTPRH, PTPRM, PTPRN2, PTPRO, PTPRR, PTPRS, PTPRU, RNGTT, SSH1, STYX, STYXL1, TNS2, TNS3, TPTE, TPTE2
Column: pr7b00065_si_007.xlsx-Table_S6-bait
Caption: pr7b00065_si_007.xlsx

Genes (244): AAAS, AARS1, ABCD3, ABHD12, ACAD9, ACTN4, ADSL, AFDN, AFG3L2, AGL, AIP, AKAP10, ALDH3A2, ALG1, AP3B1, APOA1, APRT, ARHGAP26, ASNS, ASPH, ATL3, ATP2A1, ATP2C1, ATP6AP2, ATXN10, BAG3, BCR, BMS1, BRCC3, C3, CASK, CC2D1A, CCT5, CDC5L, CDC73, CDKAL1, CLPB, CNNM2, CNNM4, COXFA4, CPOX, CPT1A, CSNK1D, CTNNA1, DCAF8, DDOST, DIAPH3, DICER1, DLD, DLG3, DMD, DNAAF5, DNAJC3, DNAJC6, DNM1L, DSG2, DTNA, DUSP6, DYNC2I2, ECM1, EIF2B3, EIF2B4, ELP1, ELP3, EMC1, EMD, EPHA2, ERLIN2, ETFA, EXT2, EYA1, EYA4, FANCD2, FANCI, FAR1, FBN2, FKBP10, FLNA, FLNB, FLNC, G6PD, GALK1, GBA1, GFM1, GFPT1, GLUD1, GLUL, GMPS, GNAI3, GNAS, GOPC, GPHN, GPX4, GSN, GTF2I, HAX1, HNRNPA2B1, HNRNPK, HSPA5, HSPD1, HTT, HUWE1, IFT172, KANK2, KDM1A, KIF11, KIF1A, KIF5A, KIF7, LAMB1, LAMB2, LCP1, LEMD3, LMAN1, LPP, LRIG2, LRPPRC, LZTR1, MAN1B1, MATR3, MCM4, MMP14, MPDZ, MPO, MRE11, MRPS22, MSH2, MSH6, MT-CO2, MTMR14, MTOR, NCSTN, NDUFA11, NGLY1, NUP155, NUP188, NUP205, NUP214, NUP93, NUP98, OAT, OBSL1, OGT, OPA1, P4HB, PCM1, PDHB, PEX19, PFKM, PFN1, PGM3, PICALM, PLK1, PLOD1, PLOD3, PLS3, PMPCA, POF1B, POLD1, POLE, POP1, PPP2R1A, PREPL, PRKCSH, PRKDC, PRPF8, PRPS1, PTEN, PTPRF, PTRH2, PUS1, PYCR1, PYCR2, PYGL, RAB7A, RAD50, RAF1, RANBP2, RBM28, RBMX, RMND1, RPL10, RPL21, RPL35A, RPL5, RPL7A, RPS17, RPS6KA3, RRAS2, SAMHD1, SBF1, SCO1, SCO2, SDHA, SDHB, SEC63, SEPSECS, SERPINA1, SFXN4, SH3GL1, SIL1, SIX1, SKIC2, SKIC3, SLC27A4, SMC1A, SMC3, SMCHD1, SMS, SNRNP200, SNTA1, SORL1, SPTLC2, STT3A, STT3B, STUB1, SUFU, TBL2, TCOF1, TDP2, TECR, TF, TFRC, TJP2, TKT, TMEM165, TMEM43, TNPO3, TRAF3, TRIM32, TSEN34, TTN, TYK2, UMPS, UQCRC2, VANGL1, VANGL2, VAPB, VCL, VCP, VPS35, XPR1, YAP1, YME1L1
Column: pr7b00065_si_007.xlsx-Table_S6-prey
Caption: pr7b00065_si_007.xlsx

Genes (69): ACP1, ACP3, CDC14A, CDC25A, CDC25B, CDC25C, CDKN3, DNAJC6, DUSP1, DUSP10, DUSP12, DUSP14, DUSP15, DUSP16, DUSP19, DUSP2, DUSP22, DUSP23, DUSP26, DUSP28, DUSP3, DUSP4, DUSP5, DUSP6, DUSP7, DUSP9, EPM2A, EYA1, EYA2, EYA3, EYA4, MDP1, MTM1, MTMR14, MTMR2, MTMR4, MTMR7, PHPT1, PTP4A1, PTP4A2, PTP4A3, PTPDC1, PTPMT1, PTPN11, PTPN12, PTPN14, PTPN2, PTPN21, PTPN23, PTPN3, PTPN4, PTPN5, PTPN6, PTPN7, PTPN9, PTPRA, PTPRH, PTPRM, PTPRN2, PTPRO, PTPRR, PTPRS, PTPRU, SSH1, STYXL1, TNS2, TNS3, TPTE, TPTE2
Column: pr7b00065_si_005.xlsx-Sheet1-Bait
Caption: pr7b00065_si_005.xlsx

Genes (80): ACP1, ACP3, CDC14A, CDC25A, CDC25B, CDC25C, CDKN3, DNAJC6, DUSP1, DUSP10, DUSP12, DUSP14, DUSP15, DUSP16, DUSP18, DUSP19, DUSP2, DUSP21, DUSP22, DUSP23, DUSP26, DUSP28, DUSP29, DUSP3, DUSP4, DUSP5, DUSP6, DUSP7, DUSP9, EPM2A, EYA1, EYA2, EYA3, EYA4, MDP1, MTM1, MTMR14, MTMR2, MTMR4, MTMR6, MTMR7, MTMR8, PHPT1, PTEN, PTP4A1, PTP4A2, PTP4A3, PTPDC1, PTPMT1, PTPN1, PTPN11, PTPN12, PTPN14, PTPN18, PTPN2, PTPN20, PTPN21, PTPN23, PTPN3, PTPN4, PTPN5, PTPN6, PTPN7, PTPN9, PTPRA, PTPRH, PTPRM, PTPRN2, PTPRO, PTPRR, PTPRS, PTPRU, RNGTT, SSH1, STYX, STYXL1, TNS2, TNS3, TPTE, TPTE2
Column: pr7b00065_si_002.xlsx-List_of_phosphatases-phosphatase_symbol; pr7b00065_si_003.xlsx-PTP_RAW_LIST-BAIT
Caption: pr7b00065_si_002.xlsx

Genes (51): ACP3, CDC14A, CDC25A, CDC25B, CDC25C, CDKN3, DNAJC6, DUSP10, DUSP14, DUSP15, DUSP16, DUSP19, DUSP22, DUSP23, DUSP26, DUSP28, DUSP3, DUSP4, DUSP6, DUSP7, DUSP9, EPM2A, EYA4, MDP1, MTMR14, MTMR2, MTMR4, PTP4A1, PTP4A2, PTPDC1, PTPMT1, PTPN11, PTPN12, PTPN2, PTPN21, PTPN23, PTPN3, PTPN4, PTPN5, PTPN6, PTPN7, PTPRA, PTPRH, PTPRM, PTPRN2, PTPRO, PTPRS, PTPRU, SSH1, TNS2, TPTE
Column: pr7b00065_si_006.xlsx-Table_S5_csv-BAIT
Caption: pr7b00065_si_006.xlsx

Genes (1609): A1BG, A2M, A2ML1, AAK1, AAMP, AARS1, AASDHPPT, ABCD3, ABCE1, ABCF1, ABCF2, ABR, ABRAXAS2, ACACA, ACACB, ACAD9, ACAT1, ACE, ACLY, ACO2, ACOT2, ACOT8, ACOT9, ACP1, ACSL1, ACSL3, ACTA1, ACTA2, ACTB, ACTBL2, ACTL6A, ACTN1, ACTN4, ACTR1A, ACTR2, ADAR, ADSL, AFG3L2, AGK, AGO2, AHCY, AHNAK, AHR, AHSA1, AIFM1, AIMP1, AIP, AKAP8, AKAP8L, AKT2, ALB, ALDH18A1, ALDH3A1, ALDH3A2, ALDH5A1, ALDH9A1, ALDOA, ALOX12, ALOX12B, ALOXE3, ALS2, ALYREF, AMBRA1, AMOT, AMOTL1, AMOTL2, ANKHD1, ANKRD28, ANKRD44, ANXA1, ANXA2, ANXA5, AP1B1, AP2A1, AP2A2, AP2B1, AP2M1, AP2S1, AP3B1, AP5Z1, APBB1, APC, APEX1, APOA1, APOBEC3C, APOD, ARAF, ARB2A, ARCN1, ARF1, ARF4, ARF5, ARHGAP5, ARHGAP8, ARHGEF2, ARIH1, ARIH2, ARL1, ARL8B, ARPC3, ARRDC1, ASAH1, ASB6, ASH2L, ASNS, ASPH, ASPRV1, ATAD2, ATAD3A, ATAD3B, ATG2B, ATG4B, ATN1, ATP1A1, ATP2A1, ATP2A2, ATP2B1, ATP5F1A, ATP5F1B, ATP5F1C, ATP5MF, ATP5PO, ATP6V1A, ATP6V1D, ATXN10, ATXN2, ATXN2L, AVIL, AZGP1, BABAM1, BABAM2, BAG2, BAG3, BAG4, BAG5, BAG6, BBC3, BCAS2, BCR, BICD2, BKGD, BLMH, BLTP3A, BMS1, BOLA2, BPIFA1, BPIFB1, BRCC3, BRDT, BRIX1, BSG, BTF3, BTN1A1, BTN3A3, BUB3, BYSL, C11orf58, C1QBP, C3, C8G, C8orf33, CACUL1, CACYBP, CAD, CALML3, CAMK1, CAMK2D, CAMK2G, CAMKK1, CAMKK2, CAND1, CAP1, CAPN1, CAPN5, CAPNS1, CAPRIN1, CAPZA1, CAPZA2, CAPZB, CAT, CAVIN1, CBX1, CBX3, CCAR2, CCDC85C, CCDC88A, CCT2, CCT3, CCT4, CCT5, CCT6A, CCT6B, CCT7, CCT8, CDC20, CDC37, CDC40, CDC42, CDC42EP1, CDC45, CDC5L, CDK1, CDK12, CDK3, CDK4, CDK5RAP1, CDKN2A, CDKN2AIP, CDSN, CELF1, CENPF, CENPV, CEP112, CEP97, CEPT1, CFL1, CHAF1B, CHCHD2, CHD3, CIMAP1D, CIRBP, CKAP4, CKAP5, CLASP1, CLIC1, CLIP1, CLN6, CLNS1A, CLPX, CLTC, CLU, CMSS1, CNN2, CNOT1, CNOT10, CNOT3, CNOT6, CNOT6L, CNOT9, CNP, COL14A1, COMMD3, COPA, COPB1, COPB2, COPE, COPG1, COPG2, COPZ1, CORO1B, CORO1C, COXFA4, CPA4, CPNE1, CPNE2, CPNE3, CPNE7, CPS1, CPSF3, CPSF6, CPSF7, CPT1A, CREG1, CRNKL1, CRNN, CSDE1, CSE1L, CSF2RB, CSNK1D, CSNK1E, CSNK2A1, CST1, CST4, CST6, CSTB, CSTF2, CSTF3, CTPS1, CTSA, CTSH, CTSL, CTSV, CTTN, CTU2, CUL1, CXXC1, DAP3, DARS1, DAXX, DAZAP1, DAZAP2, DBR1, DCAF10, DCAF15, DCAF7, DCTN1, DDB1, DDB2, DDI2, DDOST, DDRGK1, DDX1, DDX17, DDX18, DDX20, DDX21, DDX27, DDX28, DDX39A, DDX3X, DDX47, DDX49, DDX5, DDX50, DDX52, DDX55, DDX6, DECR1, DENND4A, DENND4B, DES, DGCR2, DHPS, DHRS2, DHRS7B, DHX15, DHX16, DHX29, DHX30, DHX36, DHX57, DHX8, DHX9, DIAPH1, DIMT1, DIRAS2, DIS3, DKC1, DLD, DNAAF10, DNAJA1, DNAJA2, DNAJA3, DNAJB1, DNAJB11, DNAJB12, DNAJB2, DNAJB4, DNAJB6, DNAJC10, DNAJC11, DNAJC2, DNAJC21, DNAJC7, DNAJC9, DOCK10, DOCK11, DOCK7, DPM1, DPYSL2, DRG1, DSCAML1, DSP, DSTN, DUSP9, DUT, DVL1, DVL2, DVL3, DYNC1H1, DZIP3, E2F6, EBNA1BP2, ECM1, ECPAS, EDF1, EEF1A1, EEF1A2, EEF1B2, EEF1D, EEF1G, EEF2, EFTUD2, EIF1AY, EIF2A, EIF2AK2, EIF2S1, EIF2S2, EIF2S3, EIF3A, EIF3B, EIF3C, EIF3D, EIF3E, EIF3G, EIF3H, EIF3I, EIF3L, EIF4A1, EIF4A3, EIF4B, EIF4E, EIF4G1, EIF4G3, EIF5B, EIF6, ELAC2, ELAVL1, ELOA, ELOC, ELP1, ELP3, EMD, EMG1, ENKD1, ENO1, ENO2, EPB41L2, EPB41L3, EPB41L5, EPPK1, EPRS1, ERAL1, ERBIN, ERC1, ERLIN2, ESYT1, ESYT2, ETFB, EWSR1, EXD2, EXOSC4, EXOSC7, EXOSC9, EZR, FABP3, FABP5, FAF2, FAHD1, FAM120A, FAM120B, FAM168A, FAM199X, FAM91A1, FAR1, FARS2, FARSA, FARSB, FASN, FAU, FBL, FBLL1, FBXL18, FBXO22, FBXO31, FEN1, FER1L6, FGD6, FIGNL1, FIP1L1, FKBP4, FKBP5, FKBP8, FLAD1, FLNA, FLNB, FLNC, FLOT1, FMR1, FNDC3A, FTSJ3, FUBP3, FUS, FXR1, FXR2, FYTTD1, G3BP1, G3BP2, GAD2, GADD45GIP1, GALK1, GAPDH, GAPDHS, GAPVD1, GAR1, GART, GATAD2A, GBF1, GCDH, GCN1, GCOM1, GDI2, GDPD3, GEMIN4, GEMIN5, GET4, GFAP, GFPT1, GGCT, GGH, GIPC3, GLO1, GLT8D1, GLUD1, GLYR1, GMPS, GNAI1, GNAS, GNB1, GNB2, GNL2, GNL3, GNL3L, GOLGA2, GPI, GPN1, GPN3, GPS1, GPX4, GRSF1, GRWD1, GSN, GSR, GSTP1, GTF2E1, GTF3C4, GTF3C5, GTPBP1, GTPBP10, GTPBP4, GUF1, GYS1, GYS2, H1-0, H1-1, H1-10, H1-2, H1-5, H2AC1, H2AC12, H2AC4, H2AZ2, H2BC1, H2BC13, H2BC21, H2BC3, H3-4, H3C13, H4C1, H4C11, HABP4, HACD3, HACL2, HADHA, HADHB, HAL, HARS1, HAT1, HAUS3, HAUS4, HAUS5, HAUS6, HAX1, HBA1, HBB, HBE1, HCFC1, HDAC1, HDAC2, HDGF, HDLBP, HELB, HELLS, HGH1, HK1, HLA-A, HLA-B, HNRNPA0, HNRNPA1, HNRNPA2B1, HNRNPA3, HNRNPAB, HNRNPC, HNRNPCL1, HNRNPD, HNRNPDL, HNRNPF, HNRNPH1, HNRNPH3, HNRNPK, HNRNPL, HNRNPLL, HNRNPM, HNRNPR, HNRNPU, HNRNPUL1, HNRNPUL2, HOOK1, HP1BP3, HPRT1, HSD17B10, HSD17B12, HSDL2, HSF2, HSP90AA1, HSP90AB1, HSP90B1, HSPA14, HSPA1A, HSPA1L, HSPA2, HSPA4, HSPA4L, HSPA5, HSPA6, HSPA8, HSPA9, HSPB1, HSPB8, HSPBP1, HSPD1, HSPH1, HUWE1, HYOU1, IARS1, ICA1, ICMT, IDH2, IFT56, IGF2BP1, IGF2BP2, IGF2BP3, IGLL5, IL36G, ILF2, ILF3, ILK, IMMT, IMPA1, IMPDH2, INA, INPP4A, INPPL1, INTS11, IPO5, IPO9, IQCB1, IQGAP1, IQGAP3, IQSEC1, IRAK1, ISYNA1, ITCH, JCHAIN, KANK2, KANSL3, KCMF1, KCTD12, KDELR1, KDM2A, KDM5A, KHDRBS1, KHSRP, KIAA1217, KIF13B, KIF1A, KIF1B, KIF2A, KIF5A, KIF5B, KLC1, KLHL11, KLK5, KMT2A, KPLCE, KPNA1, KPNA2, KPNA3, KPNB1, KRI1, KRR1, KYAT3, LAMP1, LAPTM4A, LARP1, LARP4, LARP4B, LARS1, LAS1L, LATS1, LBR, LCN1, LCP1, LDHA, LDHB, LGALS1, LGALS3BP, LGALS7, LGTN, LIMA1, LMNA, LMNB1, LONP1, LPCAT1, LPL, LPO, LRCH2, LRCH4, LRP12, LRPPRC, LRRC1, LRRC28, LRRC36, LRRC40, LRRC47, LRRC57, LRRC59, LRRC7, LSG1, LSM12, LTF, LTV1, LUC7L2, LUZP1, LYAR, LYNX1, LYZ, MACROH2A1, MACROH2A2, MADD, MAGED1, MAGED2, MALT1, MAP1B, MAP3K7, MAP4, MAP7D1, MAPK14, MAPK15, MAPK3, MAPK9, MAT2A, MATR3, MBD3, MBIP, MCAT, MCCC1, MCCC2, MCM2, MCM3, MCM5, MCM7, MDH2, MDM2, METTL17, MFGE8, MGA, MIB2, MICOS13, MICU3, MLF1, MLF2, MLLT11, MOGS, MON2, MOV10, MRPL1, MRPL10, MRPL11, MRPL12, MRPL13, MRPL15, MRPL16, MRPL17, MRPL19, MRPL2, MRPL20, MRPL21, MRPL22, MRPL23, MRPL24, MRPL27, MRPL28, MRPL3, MRPL37, MRPL38, MRPL39, MRPL4, MRPL41, MRPL43, MRPL44, MRPL45, MRPL46, MRPL47, MRPL48, MRPL49, MRPL50, MRPL51, MRPL55, MRPL58, MRPL9, MRPS10, MRPS11, MRPS14, MRPS15, MRPS16, MRPS17, MRPS18A, MRPS18B, MRPS2, MRPS21, MRPS22, MRPS23, MRPS25, MRPS26, MRPS27, MRPS28, MRPS30, MRPS31, MRPS34, MRPS35, MRPS5, MRPS7, MRPS9, MRTO4, MSH2, MSH6, MT-CO2, MTDH, MTERF3, MTHFD1, MTHFD2, MTPAP, MTREX, MVK, MYBBP1A, MYH11, MYH14, MYH9, MYL12B, MYL6, MYL6B, MYL9, MYLK, NACA, NAGK, NAMPT, NAP1L1, NAP1L4, NARS1, NAT10, NAXE, NCBP1, NCBP3, NCCRP1, NDFIP1, NDFIP2, NDRG3, NDUFA10, NDUFA11, NDUFA5, NDUFA9, NDUFS3, NDUFS6, NEDD1, NEDD4, NEDD4L, NEFL, NELFB, NEU1, NHP2, NIFK, NIPSNAP1, NME1, NME3, NMT1, NNT, NOA1, NOC4L, NOM1, NONO, NOP14, NOP16, NOP2, NOP53, NOP56, NOP58, NOSIP, NPEPPS, NPM1, NPR1, NRBP1, NSUN2, NSUN5, NTPCR, NUBPL, NUCLEOLIN, NUDC, NUDT21, NUFIP2, NUP107, NUP133, NUP155, NUP188, NUP205, NUP214, NUP58, NUP62, NUP88, NUP93, NUSAP1, NXF1, OAS3, OBI1, OGA, OLA1, ONECUT2, OTUD7B, OXNAD1, P3H1, PA2G4, PAAF1, PABPC1, PABPC4, PABPN1, PAICS, PAIP1, PAK1IP1, PALD1, PALS1, PANK4, PAPSS1, PARK7, PARP1, PASK, PATJ, PATL1, PC, PCBP1, PCBP2, PCCA, PCCB, PCMT1, PCNA, PDCL, PDHB, PDIA6, PDK1, PDK3, PDLIM5, PDLIM7, PDPK1, PELO, PES1, PEX14, PFKL, PFKM, PFKP, PFN1, PFN2, PGAM1, PGAM2, PGAM5, PGK1, PGM3, PHAX, PHB1, PHB2, PHF6, PHGDH, PHKB, PI4KA, PIGR, PIH1D1, PIK3R4, PIP, PIP4P1, PIP5K1A, PITHD1, PJA1, PJA2, PKM, PKN1, PKN2, PKP4, PLCG1, PLCXD2, PLEC, PLIN2, PLOD1, PLPP2, PLS3, PLSCR1, PNP, POF1B, POLB, POLD1, POLD3, POLR1B, POLR1C, POLR2A, POLR2B, POLR2C, POLR2D, POLR2E, POLR2G, POLR2H, POLR2J, POLR2L, POLRMT, POP1, PPIB, PPM1F, PPM1G, PPP1CA, PPP1CB, PPP1CC, PPP1R3F, PPP2CA, PPP2R1A, PPP2R2A, PPP3CA, PPP5C, PPP6C, PPP6R1, PPP6R3, PPT1, PRDX1, PRDX2, PRDX3, PRDX4, PRDX5, PRDX6, PRKAA1, PRKAB1, PRKAG1, PRKAG2, PRKAR1A, PRKDC, PRKRA, PRMT1, PRMT5, PRORP, PRPF19, PRPF39, PRPF6, PRPF8, PRPH, PRPS1, PRPSAP1, PRPSAP2, PRR4, PRRC2A, PRRC2B, PRSS1, PRSS3, PSMA1, PSMA3, PSMA4, PSMA5, PSMA6, PSMA7, PSMA8, PSMB1, PSMB2, PSMB3, PSMB6, PSMC1, PSMC2, PSMC3, PSMC4, PSMC5, PSMC6, PSMD1, PSMD10, PSMD11, PSMD13, PSMD14, PSMD2, PSMD3, PSMD6, PSMD8, PSMF1, PTBP1, PTBP2, PTBP3, PTCD1, PTCD3, PTCHD1, PTDSS1, PTPMT1, PTPN1, PTPN14, PTPRB, PUF60, PURA, PURB, PWP1, PYCR1, PYCR3, PYGL, RAB10, RAB13, RAB18, RAB1A, RAB21, RAB32, RAB35, RAB38, RAB3B, RAB5C, RAB6A, RAB7A, RABEP1, RABEPK, RABGAP1, RACK1, RAD51C, RAE1, RAF1, RALY, RAN, RANBP1, RANBP2, RANGAP1, RAP2C, RAPGEF6, RARS1, RARS2, RBBP4, RBBP5, RBFOX1, RBFOX2, RBM12B, RBM14, RBM26, RBM27, RBM3, RBM39, RBM4, RBM42, RBM47, RBM4B, RBM6, RBMS1, RBMXL2, RC3H1, RC3H2, RCC1, RCC2, RCL1, RCN1, RCN2, RECQL5, RELA, RERE, RESF1, RFC1, RFC2, RFC3, RFC4, RFC5, RGPD5, RHBDD2, RHOT1, RHOT2, RICTOR, RIOK2, RIOX2, RIPK1, RNASE7, RNF220, RNF41, RNGTT, RNH1, RO60, RPA1, RPAP1, RPAP2, RPAP3, RPF2, RPL10, RPL10A, RPL10L, RPL11, RPL12, RPL13, RPL13A, RPL14, RPL15, RPL17, RPL18, RPL18A, RPL19, RPL21, RPL22, RPL22L1, RPL23, RPL23A, RPL24, RPL26, RPL26L1, RPL27, RPL27A, RPL28, RPL29, RPL3, RPL30, RPL31, RPL34, RPL35, RPL35A, RPL36, RPL36AL, RPL37A, RPL38, RPL4, RPL5, RPL6, RPL7, RPL7A, RPL7L1, RPL8, RPL9, RPLP0, RPLP1, RPLP2, RPN1, RPN2, RPP30, RPP38, RPS10, RPS11, RPS12, RPS13, RPS14, RPS15, RPS15A, RPS16, RPS17, RPS18, RPS19, RPS2, RPS20, RPS23, RPS24, RPS25, RPS26, RPS27, RPS27L, RPS28, RPS29, RPS3, RPS3A, RPS4X, RPS5, RPS6, RPS7, RPS8, RPS9, RPSA, RRAS2, RRP12, RSL1D1, RSU1, RTCA, RTCB, RTRAF, RUFY3, RUVBL1, RUVBL2, S100A10, S100A11, S100A14, S100A9, SACK1H, SAMD4B, SAR1A, SARS2, SART1, SAV1, SBSN, SCAF4, SCEL, SCGB1D2, SCML2, SCRIB, SCYL2, SDHA, SDHB, SEC13, SEC16A, SEC22B, SEC61B, SEMA4F, SERBP1, SERPINA12, SERPINB3, SERPINB4, SERPINB6, SERPINB7, SERPINB8, SERPINC1, SERPINH1, SESN2, SET, SETD1A, SF1, SF3A2, SF3B1, SF3B3, SF3B4, SF3B6, SFN, SFXN2, SFXN3, SGPL1, SH3GLB1, SHMT1, SHMT2, SHOC2, SKIC2, SKIC3, SKIC8, SKP1, SKP2, SLC13A1, SLC16A1, SLC1A5, SLC25A1, SLC25A10, SLC25A11, SLC25A12, SLC25A13, SLC25A19, SLC25A22, SLC25A3, SLC25A4, SLC25A43, SLC25A5, SLC25A6, SLC27A4, SLC6A7, SLFN11, SLK, SLX9, SMARCA5, SMARCAL1, SMARCC2, SMARCE1, SMC2, SMC3, SMC4, SMG7, SMNDC1, SMPD4, SMU1, SNAP91, SND1, SNRNP200, SNRNP40, SNRNP70, SNRPA, SNRPA1, SNRPB, SNRPB2, SNRPD2, SNRPD3, SNRPE, SNX1, SNX17, SNX29, SPAG9, SPART, SPATS2, SPNS1, SPRR3, SPTLC1, SQSTM1, SRBD1, SRP14, SRP68, SRP72, SRPK1, SRPK2, SRPK3, SRPRA, SRPRB, SRRT, SRSF1, SRSF10, SRSF11, SRSF2, SRSF3, SRSF4, SRSF5, SRSF6, SRSF7, SRSF9, SSB, SSR1, SSR4, SSRP1, ST13, ST3GAL5, STAT3, STAU1, STAU2, STIP1, STK3, STK4, STOML2, STRAP, STRBP, STUB1, SUCLA2, SUCLG1, SUGT1, SUPT16H, SUPT5H, SYNCRIP, SYNE1, SYPL1, TAB1, TAB2, TAB3, TAGLN2, TARDBP, TARS1, TARS2, TBC1D15, TBC1D4, TBCB, TBCEL, TBL2, TBP, TBR1, TCAF1, TCEA1, TCERG1, TCOF1, TCP1, TCP11L1, TECR, TES, TFAP2D, TFB1M, TFRC, TGM3, THBS1, THOC1, THOC3, THUMPD3, TIMM23, TIMM23B, TIMM50, TK1, TMA16, TMCO1, TMEM33, TMEM51, TMLHE, TMPO, TMPRSS6, TNPO1, TNS3, TOE1, TOMM20, TOMM40, TOP1, TP53BP2, TP63, TPI1, TRA2B, TRABD, TRAP1, TRIM13, TRIM25, TRIM26, TRIM28, TRIM32, TRIM51, TRIM65, TRIM72, TRIP13, TRMT2A, TRNAU1AP, TRO, TSLIG3A, TSLIG3B, TSR1, TTC27, TTC38, TUBA1A, TUBA1B, TUBA1C, TUBA4A, TUBA4B, TUBAL3, TUBB, TUBB1, TUBB2A, TUBB3, TUBB4A, TUBB4B, TUBB6, TUBG1, TUFM, TULP4, TUSC2, TWF2, TXLNB, TXN, TXNIP, TYMS, U2AF2, UBA1, UBA52, UBAP2, UBAP2L, UBL4A, UBR4, UBR5, UBXN1, UFL1, UGT3A2, UMPS, UNC13B, UNC45A, UPF1, UPF3B, URI1, USP10, USP12, USP15, USP17L7, USP24, USP39, USP6NL, USP7, USP9X, USP9Y, UTS2, UXT, VAPA, VAPB, VARS1, VCP, VDAC2, VIM, VPS35, VPS37B, VPS4A, VPS51, VRK1, VRK2, VTN, WBP2, WDR11, WDR26, WDR47, WDR48, WDR5, WDR77, WDR82, WNK1, WWP1, WWP2, XDH, XPNPEP3, XPO1, XPOT, XRCC5, XRCC6, XRN1, XRN2, YBX1, YBX3, YEATS2, YME1L1, YTHDC2, YTHDF1, YTHDF2, YWHAB, YWHAE, YWHAQ, YWHAZ, ZBED2, ZC3H15, ZC3H7B, ZC3HAV1, ZCCHC3, ZCCHC8, ZCRB1, ZFHX2, ZFHX4, ZFP91, ZG16B, ZMYM3, ZNF185, ZNF548, ZNF598, ZNF622, ZNF768, ZNG1A, ZW10, ZXDC, ZYX, ZZZ3
Column: pr7b00065_si_003.xlsx-control-DHX9
Caption: pr7b00065_si_003.xlsx

Genes (47): ACSL3, AFDN, ARHGAP26, BCR, CALR, CDC73, CDKN2C, DICER1, DNAJB1, EXT2, FANCD2, GMPS, GNAS, GOPC, GPHN, HNRNPA2B1, LCP1, LPP, LZTR1, MAPK1, MSH2, MSH6, MTOR, NUP214, NUP98, PCM1, PICALM, PLCG1, POLE, PPP2R1A, PTEN, PTPRK, QKI, RAF1, RANBP2, RPL10, RPL5, SDHA, SDHB, SH3GL1, SMAD2, SRSF3, SUFU, TFRC, UBR5, XPO1, YWHAE
Column: pr7b00065_si_008.xlsx-cancer_associated_interactors-Gene_Symbol; pr7b00065_si_008.xlsx-interactions-baitGene
Caption: pr7b00065_si_008.xlsx

Genes (55): ACP3, CDC14A, CDC25A, CDC25B, CDC25C, CDKN3, DNAJC6, DUSP10, DUSP14, DUSP15, DUSP16, DUSP2, DUSP23, DUSP26, DUSP28, DUSP4, DUSP6, DUSP7, DUSP9, EYA1, EYA2, EYA3, EYA4, MDP1, MTM1, MTMR14, MTMR2, MTMR4, MTMR7, PHPT1, PTP4A1, PTP4A2, PTP4A3, PTPDC1, PTPMT1, PTPN12, PTPN14, PTPN21, PTPN23, PTPN3, PTPN4, PTPN5, PTPN6, PTPN7, PTPRH, PTPRM, PTPRO, PTPRR, PTPRU, SSH1, STYX, TNS2, TNS3, TPTE, TPTE2
Column: pr7b00065_si_008.xlsx-interactions-bait
Caption: pr7b00065_si_008.xlsx

Paper: PMC5548413
